Gene lists read by software from the paper's tables and supplementary files (Rummagene). Names were converted to human gene symbols, whatever the organism studied; row order is not kept.

Genes (689): LAIR1, HINT1, PA2G4, SNRPG, SARAF, HLA-DPB1, IDH2, MORF4L1, SRGN, P4HB, RAC1, CD36, ANP32B, LST1, TNFSF13B, RTN3, HLA-DPA1, RPS28, PRTN3, TUBB, NCOR2, RPL35, LSM7, CALR, LSM4, ANAPC16, CSF3R, KLF6, SLC25A37, DBI, NPM1, CSTB, RPN2, CFL1, B2M, PPIB, HLA-B, TSC22D3, LTA4H, P2RY13, KPNA2, VSTM1, RPS16, RBMX, HMGB2, MT-CO1, HSBP1, SLC25A5, ATP5F1E, POMP, RPL3, CD34, ARLN, PRDX3, ATP5F1A, ARHGDIB, LTF, APMAP, RAB27A, ATP6V1F, RPS23, SSR3, TMSB10, YWHAZ, SNRPB2, RPS3A, METTL9, TPI1, NCOA4, CDKN3, HLA-DMA, SNRPD3, TIMP1, RGL4, CALM2, RPS6, RPL13, MYL12B, RPL7A, CARD16, DAD1, YWHAH, DDX17, CDC42, EIF1, RANBP1, NDUFAB1, CDA, RPL6, NDUFS5, PDIA6, DYNLL1, RNASEH2C, TFRC, AP2M1, RPL12, PFDN5, SPCS2, MCEMP1, DHRS9, RPL29, RGCC, GYPB, HLA-A, SLC25A6, RPS13, CALM3, LGALS3, MT2A, MMP8, SRP14, RPL22, RACK1, ZYX, LMAN2, TMA7, HBA1, ANAPC11, RAB32, VAMP8, MSN, RPL7, PLBD1, HSP90B1, DEFA3, ALOX5AP, TCN1, TXNIP, TMEM123, RPS20, GAPDH, SMC4, PABPC1, RPSA, RPL13A, SF3B6, UQCRQ, MT-ND3, CD63, EAF2, PGLYRP1, RPS12, ARF1, COX7A2, LCP1, PCMT1, RPL5, PLPP5, HSPA8, EIF2S2, EGFL7, SRSF5, ERH, LYZ, RPS14, EIF4G2, PADI4, PTMA, CLEC12A, SMIM24, RPL8, APRT, FYB1, CSTA, MYC, EEF1B2, TPT1, CHI3L1, ACTG1, MRPL33, IL32, HMBS, H2AZ1, NDUFB4, SSR4, ELANE, ZNF706, GSTP1, RPS27A, MT-ND1, ARL6IP5, HNRNPA2B1, RPL31, RPS9, RPS7, HLA-C, EIF3K, OSTC, OAZ1, CMTM6, RTN4, RPL34, CTSD, ARPC5, MPO, CALM1, PARK7, TOMM7, PRR13, LAMTOR1, ARL6IP1, RHEX, DAZAP2, NFKBIA, SAT1, ACTR2, IL2RG, RPS25, RPL23A, NAP1L1, SERPINB1, C1orf162, RPL26, SNRPB, SDF2L1, ATP5MC1, RPL35A, NDUFB2, HLA-DRB1, COPE, HNRNPC, NKG7, CD24, HSPD1, SNX3, ARPC2, NDUFB6, RPL37A, CNN2, HCST, TYMS, CLIC1, FKBP2, SKP1, CAMP, SOD2, RPS15, CNIH4, PEBP1, HSPA5, HERPUD1, HNRNPD, S100A10, BTG1, MRPL51, GRK2, ITM2A, FKBP1A, PSMA7, BANF1, BEX1, S100A9, CCNB1, SLC2A3, GYPA, ZDHHC19, TUBA1B, H2AZ2, TMEM258, PRSS57, CTSS, RPL36A, HBA2, ARRB2, RPS19, EPX, RPS24, EDF1, S100A4, GPX1, C5AR1, CAPZB, PSMB9, MS4A3, PYGL, RNF130, HNRNPK, MAD2L1, PLSCR1, RPLP1, PRDX4, S100A8, NUSAP1, RETN, HBB, DNAJA1, BLVRB, EEF1A1, RSL24D1, MPC2, RPS10, RPA3, NAA38, FTH1, CD38, RPL4, MYL6, TMEM14B, CAPG, CHCHD2, UBE2D3, IFITM3, VIM, SRSF3, EMP3, HSPE1, TPSB2, SNRPF, CEACAM8, UXT, RPL23, CD99, SH3BGRL, S100A12, COMMD6, PCBP1, SOX4, RNASE3, LAPTM5, TMBIM6, EIF4EBP1, RPS18, PKM, CKAP4, BSG, LCN2, PSMB7, SNRPD2, CLC, CA1, CD52, RPS11, CAP1, LIMD2, RGS19, NPC2, NDUFB8, AZU1, ATP6V0B, MTDH, PTTG1, SERP1, CAT, EIF3E, EEF2, HSP90AB1, JCHAIN, CA2, RSL1D1, RPL28, HP, RABAC1, RFLNB, CD53, FUT4, LAPTM4A, GNAI2, TUBA1A, HMGN3, PCLAF, CENPW, PRDX2, ITM2C, HSP90AA1, BPI, GNG5, ACTB, ATP5MG, CYCS, SUB1, HLA-DRA, CLEC2B, RPS2, RPL30, RPL14, WDR1, SOD1, ARPC3, SRSF7, DENND10, RBX1, UBE2I, PYCARD, SNRPC, SNU13, DUT, CD74, RPL10, UBC, RPS26, MYDGF, ITGB2, GRN, NDUFC1, RPS29, TSTD1, PCNA, SSR2, LSM5, ASAH1, CDK2AP2, RNASE2, HCK, ATP6V0E1, IFT25, NDUFB9, TMED9, PSMB6, RPL41, ARG1, GYG1, MANF, KDELR2, PPDPF, GZMA, TNFRSF17, GPX4, LSM3, TIMM13, TUBA4A, SRP9, RBM8A, CST3, COX7C, TAGLN2, ENY2, TMBIM4, PSME1, CCL5, ACTR3, GPI, TRMT112, PLAC8, SLPI, MS4A6A, RPS8, MGST3, ROMO1, TXN, ID2, NHP2, NCF2, PSAP, LAMTOR5, MT-CYB, ATP5MF, FOS, NDUFA11, CMTM2, RPLP0, ATP5MK, RPS5, FCER1G, PLEK, NDUFB7, APLP2, PTPRC, MNDA, SELENOK, SUMO2, TIMM8B, SLC4A1, PSMA4, NME1, RPL32, VNN2, HBD, CTSG, BASP1, HLA-E, SRSF2, TALDO1, SNRPD1, CCT5, MGST1, LGALS1, TMEM59, EEF1D, ANXA1, CEACAM6, FXYD5, RAN, BCL2A1, ALOX15, WDR83OS, CCNB2, LAMP2, RPL11, SPG21, PSMB1, CD177, UROD, RHOA, ATP5F1C, EMB, DYNLRB1, RPS3, TUBB4B, RPL36AL, ARPC1B, NOP10, EIF3M, JAML, FAU, SLC25A39, PET100, PFN1, CST7, HSPB1, STMN1, MT-CO2, HIGD2A, YBX1, RPL36, RPS21, UQCRB, SEC61B, BUB3, RPL19, UBE2V2, RPS15A, GNLY, HPGDS, RPL10A, PSME2, RPL38, TKT, S100P, DDX5, SORL1, BST1, RPS17, COX8A, MCL1, PDLIM1, TPP1, ATP6V1G1, STOM, RPL18A, CKS1B, SF3B5, SELL, MIF, CDK1, LSP1, OST4, LRRFIP1, MYL12A, CLEC11A, CFD, SDCBP, TPM3, SPCS1, SAP18, BLOC1S1, NDUFB11, ANXA3, NDUFS6, BTF3, FCN1, HNRNPA1, ATP5IF1, LDHA, PRDX5, PLP2, FTL, RPL39, HMGB1, IFITM2, TMSB4X, SEC62, H1-0, ITM2B, RPL27, TSPO, TMED10, TYROBP, RPS27L, GYPC, DERL3, TSPAN2, RPL27A, UBB, PPP1R18, NDUFA6, LITAF, GTF3C6, RAC2, RPLP2, COXFA4, CCND3, SVIP, AHSP, CTSA, SON, SLIRP, XBP1, HBM, VNN1, APEX1, MT-ND4, TYR, ATP8B4, CD44, TMEM14C, ATP5MC2, GLRX, MT-ND2, SPI1, RPS27, ATP5PF, ISG20, CYBB, RNASET2, VDAC3, MZB1, EVI2B, PGD, ANXA2, AIF1, SEC11C, CRISP3, GMFG, SH3BGRL3, FLOT1, RPL15, ENO1, PGK1, ANP32E, HDGF, CKLF, CD58, YWHAB, TUBA1C, SYNGR1, COX6C, NAMPT, CYSTM1, PDCD5, MT-ND4L, PRG2, S100A6, NUCB2, CKS2, ALAS2, POLR2L, HMGN2, LDHB, DEFA4, CYBA, UCP2, RPL21, CEACAM1, JPT1, RPL24, MSRB1, ARF4, NCF4, H3-3B, TOP2A, SPCS3, RPS4X, IGFBP7, PRDX1, HLA-DRB5, RPL37, COX5A, JUNB, RHOG, ATP5MC3, FGR, ZFP36, UBE2C, HNRNPH3, NDUFB1, RPL18, GNAS, SNRPE, FKBP11, GCA, PPIA, CD55, NACA, MRPL57, SSBP1, SEC61G, RPL9, S100A11, GSTK1
Column: 40364_2021_304_MOESM3_ESM.xlsx-Supplementary_Table_2-Unnamed_6
Caption: MDS-MF. We conducted single-cell sequencing of BM mononuclear cells (BMMCs) from a patient with MDS-MF**2**  Supplementary Table 2. Marker genes of overall t-stochastic neighbor embedding map

Genes (18): CYTL1, RPL6, RPL10, RPL3, RPL18A, RHEX, TRH, SYNGR1, EGFL7, CD74, PRSS21, PRSS57, NPM1, HLA-DPB1, GMFG, MIF, HLA-DRB1, VAMP5
Column: 40364_2021_304_MOESM4_ESM.docx-2-IGLL1
Caption: Supplementary Table 3. Reported tumor-related functions of top-20 differentially expressed genes during leukemic transformation in the MDS-MF2 − 3 patient; and of top-20 differentially expressed genes between the leukemic phase of this MDS-MF2 − 3 patient and a de novo AML-M2 patient

Paper: PMC8259211
